Source: Rummagene, which extracts columns of genes from supplementary tables. Genes are given as human symbols even where the study used another organism, and not in the table's order.

Genes (12): PLXNA4, KIAA1614, SPRY1, RAPGEF5, RGPD8, GAPDH, RELN, ARHGEF5, GNG3, SFRP1, JUN, PSEN2
Column: 12035_2023_Article_3858.nxml-Table_1-Gene

Genes (10): SPRY1, RGPD8, SFRP1, GNG3, RELN, JUN, KIAA1614, ARHGEF5, RAPGEF5, PLXNA4
Column: 12035_2023_Article_3858.nxml-Table_3-Symbol

Paper: PMC11249618
